Source: Rummagene, which extracts columns of genes from supplementary tables. Genes are given as human symbols even where the study used another organism, and not in the table's order.

Genes (55): HSPA6, C1QBP, PPP1CC, LMO7, HSPA5, CLK3, DDX20, DDX5, DDX17, MYH10, MYCBP, MATR3, HNRNPU, CAPZA1, SPINDOC, FXR2, HNRNPR, CCAR1, HNRNPM, EEF1A2, HSPA8, PABPC4, FMR1, FUS, HNRNPK, SRSF10, KHDRBS1, HSPA2, MYH11, ACTG1, FLNA, DDX3X, GAPDH, BCLAF1, HNRNPH1, CMBL, CLNS1A, MYH9, ACTBL2, KIF11, NONO, PRRC2C, HSPA1L, HSPA1A, ACTA2, ACTA1, AHNAK, CORO1C, GEMIN4, FXR1, ANXA2, DHX9, EIF4B, DNAJA1, DHX15
Column: v1.xml-Table_1-Official_Symbol

Genes (56): STK38, SPTAN1, RBM39, STK38L, U2SURP, SF3B4, RBMX, SRSF5, TRA2A, YBX1, SPTB, SYNCRIP, TUBB6, RPS8, SNRNP70, TOP2A, SPIN1, SNRPB, PRPF31, YLPM1, RPS4Y1, SFPQ, SF3B1, PRMT5, SPTBN1, SRSF6, SNRPD3, SRSF9, SPATS2, TAF15, TPM1, RIF1, TUBB4B, SLTM, VIM, TUBA3C, TUBB, PRKDC, SRSF4, SNRPD1, RPL13, RPL29, RPLP2, TUBA1C, THRAP3, SRSF7, RPL38, WDHD1, WDR77, TRA2B, SF3B2, RBM10, SRSF1, TUBB1, SRSF3, SF3B3
Column: v1.xml-Table_1-Official_Symbol_1

Paper: PMC2693241
